Paper: PMC4866706
Gene lists read by software from the paper's tables and supplementary files (Rummagene). Names were converted to human gene symbols, whatever the organism studied; row order is not kept.

Column: pone.0155413.s003.csv--Gene
Caption: samples than non-labouring samples. The genes are mostly involved in RNA and protein processing (**S3 File**)  MCL Clusters.(CSV)  Click here for additional data file
Genes (856): ATF6, CHFR, PLEKHH2, IRX3, NXT1, CCNY, C5AR1, MTHFD2, GSTO1, IL24, SDHAF2, CD83, ARL14EP, VCAN, HSPA5, TAGLN, UBE2V1, TSPAN18, ITGAX, TLCD3A, CIPC, GART, CYBA, HPGD, RAB40B, PCCA, SCO2, CRISPLD2, NOP2, MARCKSL1, LILRB3, UBE2S, MCUB, NAT10, DNAJB9, RGS19, PCED1A, MRPL32, PRSS23, CRELD2, NOP58, MYO9A, MRPS12, HSP90B1, KLF6, RRP12, EVA1C, RAB24, CCL2, TUBB2A, ARHGEF37, LSM7, LCN2, IRF1, CD52, SLC11A1, G0S2, SBDS, SNRPF, UBE2H, LXN, MARCO, TCEAL4, SERPINB1, LYPLAL1, CEBPB, EDNRA, FILIP1, SPI1, FAAP100, CCNB2, MYC, NPEPL1, HBEGF, PTRH2, FPR1, TRABD, TUBA1C, BAZ1A, LILRA5, CCPG1, ECM2, FCGR2A, CHIC2, LITAF, DDX39A, PLCL1, PTBP1, HOXA10, CASP1, DEFB1, HDHD5, AKR1C2, ANAPC15, UHRF1, SOCS3, CYRIB, CYBC1, ATF5, KRT19, VPS13C, TMEM123, UGDH, ATP6V1B2, LPCAT3, SLC7A5, SIGLEC14, CXCL16, CD14, SLC16A10, RUNX1, ARMCX6, CXCL12, CUEDC1, MT1A, DES, CD24, AIMP2, B4GALT3, RPL29, ARHGAP9, CSF3R, GATAD2A, HIF1A, REEP1, CCR1, GRWD1, PPP1R18, POLR2H, COL17A1, ASGR1, NIFK, DCAF6, KCNK3, GLA, TUBG2, ITPRIP, DERL2, ADHFE1, WASHC3, MAP1A, EBI3, RPS7, EIF4A1, ETFRF1, ABCE1, SLC39A8, SLC25A19, LILRA6, SRSF2, RRBP1, DPH2, PPP1R12C, FKBP1A, FAM110D, HSD17B7, NIBAN1, UAP1, MAMDC2, MORN5, NCF2, SEMA4B, RBPMS2, EBNA1BP2, PARVG, CNBP, SLC25A4, PDLIM3, MED28, CRTAP, BTG2, RPF2, RASD1, CCL20, C1orf21, PTPRE, HSPA9, SMTN, FEZ2, RPP40, TMX2, PLAC8, RDH10, BHLHE40, TMEM154, LPXN, NAMPT, GFPT2, BOLA2, ANPEP, EMC6, DNMT1, GGPS1, IFNGR1, CMIP, SYNM, PYGB, ST3GAL1, ZFAND6, MCL1, MSRB3, RNASE2, GTPBP4, SNX1, MTHFD1L, TLN1, UTP4, NFIA, GADD45B, RBM47, ZBTB4, UBIAD1, AKAP13, HNRNPK, MANF, SLC43A2, NHP2, CTSL, CPD, RNF149, CCT7, PAM16, PCMTD1, TDG, GSN, DUSP5, SKIDA1, PPP1R15A, WDR86, PFAS, SLFN11, COL4A6, BYSL, LMCD1, RARRES1, SLC39A14, MYH11, CHST15, TYMS, MT1M, LYRM2, PDPN, EIF3B, KDELR2, PDLIM7, HAVCR2, RGS16, PRC1, GSPT1, ANKRD1, MAT2A, NCOA7, RABGGTB, KCNB1, ANGPTL4, BAG2, LYAR, MIDN, EIF4A3, CDC20, ADGRE2, TOM1, SORL1, SLC35B1, CCDC102A, JPT1, HEXB, EFHD2, JUNB, NFE2, ATF3, STAT3, CEACAM1, CCDC6, FGD3, PROK2, SLIT2, SFXN4, DCLK1, YARS1, HAUS7, TNFAIP6, PEX2, MYO1C, DNAJB11, UBE2G1, IFT38, CCT8, FASTKD4, TMEM14A, AHNAK2, LMO3, MAMLD1, SLC2A3, DHX37, HSPD1, MT1G, RCC2, SUMO2, ATP6V0B, HMGXB3, TJAP1, SLC52A2, FOSB, CCDC86, PUF60, BOP1, YWHAG, WT1, CDC27, SPCS3, RAB11FIP2, ANKLE2, ACSL4, TUFM, CNN1, FNBP1, DSTN, DIO2, NANS, OLFML2B, IFI30, B4GALT5, SRM, FAM13B, MXD4, TYMP, ZNF385D, WNT2, PLAUR, ME2, CDK6, TXNDC17, LILRA2, PAICS, UPP1, AP3S1, SLC7A2, MT1X, MCEMP1, CDKN3, SCRN1, ELL2, PPME1, RRAS, GNG12, TNFSF12, SLC43A3, SEC23A, DYNC2LI1, HPRT1, WDR12, FAXDC2, TPM1, GCOM1, MCM6, BASP1, CEBPD, PHLDA1, SUSD6, CAMK2G, SETBP1, ZNF593, CTPS1, LINGO2, EIF2B5, SEH1L, GTF2H5, FERMT3, SLA, FEN1, SEMA6B, GPR161, EEF2K, CXCL8, DPP6, UCK2, DCP2, DNAJA1, TMEM208, LRG1, HNRNPM, AAMDC, LMNB2, NTAN1, OSTC, IFITM2, MTFP1, MFSD1, GCA, CHI3L1, PPIAL4G, GNL3, RAI2, CD151, PRDM1, LMOD1, DRAM1, RPL34, PPP1R21, FES, ATL1, IL6, TREM1, DUSP6, SLC25A22, CDC25B, PPRC1, SLC5A6, HCK, DIO3, RCN1, CMSS1, AMZ2, SCARA3, LY86, ADM, CYP1B1, VCL, HSPH1, LARGE1, PSMC1, CRBN, ITGAM, C7, JAZF1, SLC7A7, S100A9, STIP1, PLOD2, GJC2, CNDP2, COL4A5, TRAFD1, MGAT1, SLC8A2, SPHK1, CEMIP2, SLMAP, DDX39B, NPL, BCL6, S100A8, RAB9B, RPS19, PIGU, GADD45A, PUS7, HSPA8, OSM, NME1, CTXN1, PRRX2, ASCL2, FEZ1, PRRX1, VNN2, LDHA, RNASE4, MAPK13, LRRC32, IL18RAP, APOLD1, SERPINA1, IPO4, CD163, SERPINH1, ZNF358, ITGB2, TMED5, IMP4, CXCL6, IRAK3, CLIC3, MMP28, MT1E, TNFRSF6B, CYTH4, SCAMP3, DBT, TOP2A, ESD, CD48, MATR3, SIK1, IER2, RHOG, EFHC2, TCEAL8, GGCT, SYNPO2, HLA-G, DDX21, MT2A, TYROBP, GLIS3, AHNAK, PPCS, CD55, GNL2, ZDHHC9, TOMM40, IL1R2, NR4A2, SEMA4D, MEIS1, ZFP36, BCL2L2, B4GALT1, STK26, HILPDA, TCEAL7, RBM14, MAFB, NACAD, SYNJ2BP, PUS1, DOCK2, FBP1, RORA, VSIG4, MRPL17, TNFRSF1B, PIM3, RERG, NXF1, PAEP, CIAO2B, GNA15, NOD1, ACADM, FKBP4, FOS, ALOX5AP, GYG1, IMPDH1, STC1, STARD13, HK3, TPST1, NACC2, CMTM7, SNRPA1, MMP25, TRNP1, IL13RA1, PIEZO1, ARID3A, TUBB, OLR1, BCL3, MAP3K5, KYNU, PFKFB3, IL1R1, IAH1, NOS3, FGR, FLOT2, DCAF8, ACOX2, SRPX2, MATN2, RAB7B, RPL23A, MYL9, S100P, FSTL3, SAP18, CD93, DHRS3, NCS1, UBQLN4, ZNF704, AIDA, P3H1, TTC4, ANG, PGD, GRPEL1, SRP9, CLCF1, FXYD5, PCNX1, NOC3L, AP2S1, CASP4, CSRNP1, XPO5, ADSL, CCT2, SBNO2, PPP1R14B, PIM1, ELK1, ACSL1, MAP3K20, CDCA5, CYBRD1, CARD9, ARHGDIB, H2AX, MPC1, ITM2A, NELFCD, PNMA1, OSBPL5, BRMS1, NFKBIA, ATRAID, SRPRB, S100A12, MXRA7, PIGA, OPTN, TPM3, SIPA1L2, BEX3, SMAD3, DDX56, SEC61A1, PPP3CB, ATP1A1, LCP1, PTPN1, AEN, JPH2, MEDAG, TCEAL3, TCIRG1, TTLL12, LILRB2, PALMD, DSE, NUSAP1, SMIM11, CCN4, MXD1, FCER1G, RANBP1, DHX15, WAS, SEC61B, TGFB1I1, MLKL, CKB, IL4R, POLR1C, ATP1B3, BZW1, PIK3R1, TRMT1, MERTK, SHMT2, PRKCD, STEAP1, NR2F2, YPEL5, MMD, FAT1, MMP23B, KCNH2, SPTAN1, SMOX, APCDD1L, GALE, NPC1, SLC8B1, ACKR1, ENO1, CD86, NGRN, TBC1D2, C1orf162, RNF144A, ADA, SHC1, SLC25A37, CHSY1, EGR1, TNFRSF1A, CLEC4A, C11orf96, HSPA4, ZPR1, AGBL5, AQP9, SRGN, DKC1, PTGES, SLC16A9, PNKD, TIMELESS, EML3, PNP, WDR4, MACROH2A1, TIMP1, SIRPA, PLEK, SLC9D1, EIF4G2, TFRC, PRMT2, SLC25A25, MFAP5, NFKBIZ, FABP3, ACTR1B, NFIB, TNFAIP3, FASTKD5, H3-5, TBXAS1, ALOX5, PUM3, PITPNM1, SURF4, CTSB, PAFAH1B3, CXCL2, MAP2K3, CENPN, AMD1, VAMP8, CORO1C, KCNIP3, CD53, AGTRAP, FXYD6, HLX, CBX7, TNFRSF10B, CXCL1, CLIP3, JPH1, SOCS2, SERTAD1, MAP1B, CCL23, ARHGAP30, TRIB1, NFIL3, NUS1, CORO1A, ARPC5L, C14orf132, PITPNC1, MAK16, HCLS1, P4HB, PPP2R2C, EMX2, EFNA1, TMEM59, SEC23B, ITPK1, SDHC, YIPF1, GNAQ, ABHD5, TMEM91, CHMP5, PDE4B, IFNGR2, RHBDF2, PPFIBP1, CIDEC, RAN, EXOSC3, SRSF1, ETS2, SLC25A23, RPS24, TEAD4, PFN2, SSH2, UGCG, YRDC, IL1B, GYG2, CCT6A, HCST, ZSWIM4, CALM1, PRELID1, CXXC1, LILRA3, RAC2, SOD2, HSP90AB1, METTL1, RANGAP1, C1QBP, ATL3, RPS2, MAP1LC3A, AKR1C3, BATF3, FCN1, ACO1, HMOX1, RASSF2, MEF2D, NOP56, MSX1, CYTH1, SGK1, TNFSF13B, CERS6, NCF4, CXCL5, UBE2C, PPP1R12B, DAAM1, CTDSPL, ZNF471, HIBADH, LBR, LAPTM5, TMEM167A, BMS1, ALPK2, SDF2L1, CCNL1, ALG8, MAPKAPK3, AKR1C4, PTTG1, ZYG11B, HIBCH, EZR, PDXP, PABPC1L, IKBIP, ILF2, GALK1, GPN2, LYN, OCRL, PPM1A, R3HDM4, WDR74, NCLN, CD59, LGALS8, TCEA1, MAD2L2, PGS1, DPAGT1, MRPL12, PRG2, PHLDB2, ADD1, ADAMTS9, ISM2

Column: pone.0155413.s005.docx-0-Gene_ID; pone.0155413.s005.docx-6-Genes
Caption: IDs and the reasons for choosing specific genes are given in Table A in **S5 File**  Supplementary Figs and tables.(DOCX)  Click here for additional data file
Genes (10): MYH11, IL6, MT1E, SHROOM4, RBM42, OXTR, TPM1, CXCL8, IGFBP5, FABP4

Column: pone.0155413.s005.docx-5-Unnamed_0
Caption: IDs and the reasons for choosing specific genes are given in Table A in **S5 File**  Supplementary Figs and tables.(DOCX)  Click here for additional data file
Genes (24): CD53, CD48, SCARA3, RBM42, SHROOM4, RAB11FIP2, AHNAK2, MYL9, TPM1, TMEM123, CXCL2, NCF4, TAGLN, OXTR, PLCL1, FABP4, CXCL8, IGFBP5, IL6, NCF2, LRG1, MYH11, MT1E, AHNAK

Column: pone.0155413.s002.xlsx-Sheet1-Gene_Symbol
Caption: with an RP-PFP value <0.05 and an absolute fold change ≥1.2 is presented in **S2 File**  Complete list of genes differentially expressed in labour.(XLSX)  Click here for additional data file
Genes (1669): GFPT2, SVEP1, DESI1, STARD13, STAB1, FJX1, ITGB5, DERL2, SMOX, SERINC3, RPS19, PPP1R12C, PINK1, BMS1, SORBS1, SLC24A3, SLC8A2, CLIP3, ALG8, ATP5PO, DHX37, GPD1L, SUOX, UBQLN4, HCFC1R1, SH3PXD2A, MAP3K8, APOLD1, ANTXR1, PIM1, CSK, ATP1B1, ITSN1, CTXN1, MYC, MLPH, PCED1A, FEN1, SOCS3, LBR, GJC2, FCGR1A, ABCE1, CD86, CIAO2B, CCN1, PRNP, PRICKLE1, ANKRD36, EEF2K, HAND2, GCOM1, CASZ1, CCN5, INKA2, HBB, TENT5B, NFE2L1, CD55, FOLR2, TJP1, SEH1L, EMX2, CDC27, SEMA3C, OCIAD2, STIM1, ZPR1, GIMAP7, CHST15, RBPMS2, CORO1A, R3HDM4, OLFML2B, JPH2, SEC61G, SLC52A2, OGN, EIF4G2, PALMD, SLC26A6, JPT1, LILRA3, PLEK, MRPL12, CYP26B1, FPR1, DYNC2LI1, CFL2, SQLE, DKK3, ALDH1A1, H2AC19, NFU1, MPHOSPH8, BLOC1S1, CXCL8, PPA1, SMTN, IMPDH2, IL33R, CYP1B1, SKIDA1, H3-5, SMOC2, SLC39A8, PPM1A, WDR18, IRX3, ALPK2, PHLDB2, LYRM2, BANP, AAMDC, CD93, S100A16, TFRC, RAN, PMP22, COTL1, RNF144A, PALM, IFNGR2, NSA2, LGALS8, ACACB, RARRES1, MOCS2, ZFAND5, RAB6B, DNAJB9, PTPRB, MAP3K5, UPP1, PI15, UBE2L6, CLCF1, SPARCL1, MCUB, MAP3K4, HNRNPM, CYBA, ERRFI1, PPP1R15A, MLKL, ZC2HC1A, SYF2, SVBP, S100A4, CCL19, PDXP, RPL3, PPP1R21, EFEMP1, TGM2, CD248, RAB7B, GREM1, GSTO1, AHNAK, ELL2, HLA-DRB5, AGBL5, RGS19, RND3, ARHGDIB, CCT3, SRPX2, TUFM, GYG1, GSPT1, TBC1D2, PUM3, SDHC, PRDX2, RBM14, MT1M, ETFRF1, KANK2, SLC16A9, MORF4L2, IER3, ACTA1, CTSH, AP2S1, AEN, HMBS, PRRX2, TMEM165, ISG20, ACADM, SST, MMP23B, PGS1, OLFML3, OSBPL1A, PPRC1, OSM, MANF, NOSTRIN, DUSP1, ALYREF, VMA22, MT1G, LHPP, MED28, OSBPL5, EXOSC3, SNRPF, SHC1, PRMT1, NDRG2, FGD3, SMS, DEFB1, PTGER3, SLIT2, MYH11, GRPEL1, MT1F, KLF6, SUSD6, BEX3, PRMT2, CERS6, AMOT, SMIM14, SLC25A37, CCNY, IGFBP3, MGAT5, CNDP2, NEXN, CRYZ, PTGES, DHRS3, PLOD2, CXCL6, OLR1, DIO2, RPS24, DDIT4, ATP6V1B2, TNFAIP3, DKC1, MRPL33, TNFRSF1A, ALPL, CYTH4, KRT17, METRNL, OLFML2A, CLIC3, FAIM, BATF3, SEMA3B, PLPP3, NUSAP1, CPXM1, H1-0, GLA, LITAF, CD48, CCDC9B, ACOX2, CNBP, KCTD5, RSPO3, S100A13, PRKAR1A, CDH3, RPLP0, RRBP1, LMNB2, CYBRD1, OCRL, AGTRAP, TCEAL4, CD52, SUMO2, HSPA8, ITGAM, ABHD17C, NKD2, DUSP23, ADSL, LPAR1, ZBTB4, SORBS2, CILP, CSRP1, YARS1, NCS1, FANCL, CAV1, MAPK13, GNG11, NCF4, SNRPA1, TNFRSF1B, NBN, CCDC102A, CTSF, FBP1, DENND4B, NAT10, WT1, MAP1LC3A, DYNLL1, NTAN1, SLC35E2B, EDEM1, MARCO, C11orf96, CCL3L3, SFXN4, GAS1, TMEM91, FNTA, PLEKHG3, FAM20C, SULF1, FAAP100, TMEM45A, GPX3, HSPE1-MOB4, ADD3, MKNK2, MRPL32, PPIG, MATN2, CALD1, RPRM, GGCT, TGFBI, SLC11A1, PNMA1, ADAMTS9, ATP6V0C, MRPL17, PPP1R14B, PAMR1, SESTD1, UBE2H, LMO3, PIEZO1, IFNGR1, RAI2, CDC20, SLC9D1, TOMM34, WDR4, GREB1, DBT, SERPINE2, YBX3, SGCB, SOX4, OMD, MYO9A, BCAT1, TMEM123, SYNM, DCP2, ID2, TMOD1, NME1, GLIS3, GALK1, MAK16, CLEC2D, TSC22D1, JAM3, MRPS12, SLC7A1, CMIP, DAB2, APP, MPZL2, CRTAP, NPC1, ITGB1, RAB23, TBXAS1, SLIT3, PTTG1, COX20, HILPDA, PHACTR2, SOD2, IFITM3, SNRPN, CETN2, SSPN, CCDC86, TMEM154, CFB, VSIG4, IER2, ISLR, PRDX3, TRABD, PPBP, UBIAD1, HK2, YRDC, IKBIP, SLC7A5, CSH1, FABP3, SEMA4B, GGPS1, SPI1, RPS2, SPARC, RAB24, GPR183, GSTM5, GADD45A, IFIT2, RPL29, DRAM1, NFKBIZ, S100P, KYNU, EIF4A1, CCND2, PSMC1, PER2, GPNMB, TLE5, KLHDC9, PIK3R1, OSBPL10, MASP1, S100A3, CPD, F3, HBA2, IGFBP7, FASTKD4, FOSB, DOCK2, PLAUR, CAT, ATP8B4, ARHGAP9, PHLDA1, CYP4B1, VCAN, CDC42EP3, CLEC3B, PSG4, ANXA5, BASP1, WARS1, LYN, NECTIN3, ARHGAP30, ANKRD9, STK26, ERO1A, SSH3, AP1B1, MMP28, SPTSSA, DNAJB11, ALDH1A2, FHL1, MITF, MOAP1, PRSS23, MYDGF, ENO1, MACROH2A1, IFITM2, PDGFD, SBNO2, DEPTOR, DNAJB14, AK2, KCNB1, SLC25A22, TAX1BP3, NR1H3, PRKCB, COMP, KCNMB1, GALE, AP3S1, CGNL1, CD151, WNT2, ITPRIP, TAC3, S100A8, IL18RAP, VEGFB, ATP8B2, RBM47, HSPA9, PTS, LY86, NDRG3, RBP1, CBLB, COL7A1, DPYSL4, ACOT13, CLSTN1, THY1, SNAI2, GK5, MYADM, LYAR, EZR, TOP2A, MYL9, OXTR, PCNX1, TRAFD1, CALR, SRSF7, S100A11, SLC25A25, MYLK, ALAS2, ASCL2, SDF2L1, HMGB2, CLEC4A, TUBB3, PFN2, RAD21, CTHRC1, BRMS1, FBLN1, BGN, OSTC, CBX5, PTGS1, KIF13B, PYGB, DNAJA1, HIBCH, CLDN5, IMPDH1, SF1, APIP, PRUNE2, POLR1C, MT1A, SPCS3, HSPB6, GNAO1, STEAP1, ISCU, KCNK3, TNFSF12, COL6A2, FAXDC2, GNL2, MERTK, AOC3, CRBN, LINGO2, PPIC, EHBP1, FXYD5, PFKFB3, LILRA2, ZW10, THYN1, CD14, GSN, HK3, FBL, TUBB, BHLHE40, CDK10, IL1R2, NDUFAF8, IFIT3, UBE2G1, ASS1, ATP6AP1, SGK1, MAPKAPK3, EIF2AK2, PPP1R3C, ACTR1B, TMED3, ARHGEF2, TLN1, BCL6, MAGEE1, MYOCD, FGR, PCP4, CCNL1, RDH10, GNL3, EFHD2, NIBAN1, PKDCC, NFIB, FLOT2, IFI27L2, DPAGT1, SLC16A10, UBL3, WDR12, IL13RA1, SLC47A1, ATXN1, PPP1R12B, IFI44L, UBB, SERPINH1, ATP5PF, SDC2, RPL34, TCEA1, TNS1, FAM13B, CD24, OSMR, FNBP1, PIGP, IL24, KCNH2, GSDMB, MTFP1, TMT1A, ACVR1B, B9D2, HNRNPA1L2, MRPL3, SRM, FAM53C, TLCD3A, CHI3L1, PDCD7, CSNK1A1, ZNF189, FOXO4, SLC2A3, RNASE1, RCAN1, SLC25A19, RAI14, IGFBP5, CBX7, NOP58, ARL14EP, HSP90AB1, COL17A1, ENOSF1, PRKCA, SYTL4, FASTKD5, YAP1, HIBADH, CCL2, MEIS2, IFI16, UGDH, PEX2, PRG4, PHYH, HCK, TPM1, GSTM3, TGIF1, ALDH3A2, PARVG, MTURN, ASGR1, ZC3H11A, RPSA, ARPC1B, THBS4, PGM5, TEAD4, BAIAP2L2, GABARAPL1, NANS, GRAMD1A, LPIN1, EBNA1BP2, CAVIN2, RPS4X, AHNAK2, ARMCX1, RPP40, LDLR, SRSF1, CXCL5, UCK2, SNF8, HSPD1, MAMLD1, SLC5A6, TAGLN, MCL1, SRPRB, CDCA5, CASP4, FCN1, C3orf70, IMP3, CPED1, POMGNT2, HLA-A, TIMELESS, ZFP36, RNASE4, PFKFB4, ST13, MYO1C, PLCL1, CNPY4, HLA-DRB1, EPDR1, SLC35B1, RRAS, NACAD, CDKN3, ANAPC16, RBMS1, BZW2, AKAP12, METTL1, FKBP11, SEC23A, ISM2, ZDHHC9, HERC6, AIMP2, NR2F2, CDC42SE1, RPL9, STC2, ZRANB1, RDH5, CKB, AIDA, CCDC136, CPE, VPS13C, JPH1, TYMS, RASSF2, MSX1, HSD11B1, SLC7A7, LARP7, FABP4, TCEA3, AGAP1, KRT19, VMP1, SRP9, GART, ARL4A, GNB5, CYRIB, MAT2A, MAP1A, NBL1, KRT18, LYPLAL1, RHBDF2, CXCL2, MSMO1, C5AR1, CDO1, BOLA2B, BAZ1A, SNRPB, CEMIP2, ATP1B3, CMSS1, TPST2, ETS2, ILF2, EIF4A3, DDR2, MEF2A, KLHDC2, DKK1, PITPNM1, C1QTNF1, CITED2, ALDH2, PLAU, BAMBI, SORD, CHIC2, ADA, CSNK1D, RNF24, SLC2A12, PLIN2, UAP1, P3H1, DPY19L1, CSRNP1, SPHK1, FXYD6, CITED4, NCLN, VEGFA, SURF4, TRAM1, EMC6, SLC40A1, SSH2, IFI27, PIGU, DUSP3, FGFR1, STIP1, COX7A1, TRMT1, IRF1, ECM2, WAS, CARD9, TPT1, EOGT, SELENOP, TGFB1I1, ACSL1, LONP1, TCF4, ACSL4, MPC1, CCNB2, SPRY1, STAT3, CENPW, SLC43A3, MAFF, NLGN4X, PLA2G4C, MGAT1, CORO1C, HSP90AA1, SLC2A1, CDC42BPA, ARID3A, SLCO2A1, ALAD, GNA14, CSHL1, KMT5A, PTRH2, ZRANB2, HSPH1, NFE2, AZIN1, GAPDH, IRAK3, PFAS, CD34, SCARA3, IGFBP6, TERF1, GPX4, MTHFD1L, PRELID1, HBEGF, REEP1, TAOK1, PDLIM5, COL4A5, TOM1, TACSTD2, TM4SF18, ITPKB, ARMCX6, MPDZ, THBS1, FCGR2A, G3BP2, HAVCR2, WFS1, NOC3L, UPF2, VARS1, AKR1C3, HLA-DQA1, ACO1, PCMTD1, SPON1, TMEM208, TES, CLPTM1L, SELENOW, DORIP1, CCDC80, CD81, RPF2, TUBG2, FHOD3, ZFP90, VAT1L, HMGB1, CD59, FEZ2, PTMA, CHFR, NUS1, LMCD1, ACKR1, MTA1, S100A12, TNC, AMZ2, FOS, PTCHD1, TREM1, ST3GAL1, JAZF1, PEBP1, PPDPF, OPTN, VNN2, CENPN, TCEAL1, PRKAB2, PNPLA6, AKR1C2, ZNF358, DNAJA4, MMP10, POLR2H, YIPF1, BYSL, TSPAN7, RNF19A, SMAD3, SCARA5, MARCKSL1, NOL12, TUBB2A, PRDM1, WWP1, NOP16, HPRT1, SNCAIP, PRKCD, BBS1, CEACAM1, ABCA1, WIPF3, IL18BP, ACCS, TMED5, HCST, SLC8B1, TMX4, EIF5A, AMFR, KCNMA1, COL1A1, STC1, PAICS, SYNC, MPPE1, MGP, NFIA, ANGPTL4, G0S2, PNP, SRSF2, NUPR1, EML3, CNN1, WASHC3, SMARCA1, ZNF471, PRKD1, RANGAP1, TNFAIP6, HSPA4, ELOVL6, CCT8, SORL1, ILK, TCEAL8, TFAP2C, BCL3, CXCL16, C1orf21, GPR161, HEXB, UTP4, SYNPO2, AKR1C1, PLA2G2A, FILIP1, BMP6, CXXC1, KLHDC8B, EIF2B5, IL1R1, C1orf162, UBASH3B, CDKN2C, MXD1, SENP6, ITPK1, PEDS1-UBE2V1, ANKLE2, RASD1, SLC66A3, ATL3, ALDH7A1, KCNIP3, RNASE2, PILRB, NR4A2, RNF150, CPQ, HMGXB3, ZYG11B, CAV2, FSTL3, SERPINE1, NOS3, H2AZ1, HMGN5, PCDH18, PDGFA, KANK1, CDC25B, CMBL, XPO5, CALM1, MBNL1, MSRB3, RBPJ, JAM2, IFI6, SIRPA, DPH2, BTG2, HSP90B1, NHP2, CCR1, ENPP1, SCRN1, MIMS2, PDE4B, GH1, PCCA, PARM1, ATRAID, HOXA13, CHSY3, SLC25A4, COL1A2, VCL, CCL5, ZFAND6, CETN3, SERPINF2, COXFA4L3, PCYOX1, HSPB8, CRELD2, CREBRF, LILRA5, MAP3K7CL, ADAM19, NXF1, PLN, CAMK2G, FASN, MAP3K20, MED16, CTSL, TUBA1C, NCKAP1, CEBPD, SHMT2, KDELR2, CHSY1, HLA-G, LXN, PGM2L1, SOCS2, DDX21, THNSL2, SERPINB1, ADGRE2, GADD45B, EDNRB, MFSD1, GUCY1A1, ZNF593, PUS1, ANPEP, ATF5, IAH1, TYROBP, CCL14, XPO6, DDX17, NAP1L1, LILRB2, TOMM40, RERG, H2AC20, TPSAB1, SMARCA4, DDX39A, ADM, ANAPC15, EFHC2, BORCS7, MMP25, GPC4, PPME1, NACC2, TUBA1B, PAPPA, NCOA7, HSPA5, MT2A, ARHGEF37, TGFB3, UGCG, PI16, NUDT7, TSPAN17, SPTBN1, NQO1, HACD3, SLC3A2, WDR74, SLA, CADPS2, SEMA6B, BCHE, BZW1, GNG12, CAST, BBX, OSGIN2, CD209, DIO3, ZNRF3, ACOT1, DNMT1, HCLS1, RGS16, SPTAN1, MEF2C, GNA15, CRYZL1, CCND3, ULK4, GCA, CIPC, GLMP, NICOL1, MMP3, PTPN11, SAT1, SRGN, KRCC1, PNPO, KCNAB1, TCEAL9, PERP, SYTL2, DCLK1, BCL2L2, COL4A6, SDSL, GTF2H5, IL1B, ANKDD1A, FBLN2, ITPR1, PTPRE, DNAJB5, PCOLCE2, CCSER2, MCM6, NOP56, CACNB2, PTBP1, LDHA, PABPC1L, TTC4, IL4R, ATF6, EGR1, SYNGR2, CRIP1, RAB11FIP2, CDKN1C, AGL, NIFK, XBP1, NME4, C1QC, SLMAP, MFN2, ITGAX, THBS2, TMEM59, PUF60, CDK6, NPL, PCDH17, SCAMP3, CDK11A, ATP1A1, CNPY2, ADGRA2, FABP5, LEFTY2, LILRA6, HDHD5, CEMIP, TSC22D3, LPCAT3, RUNX1, TIMP1, NGRN, EDNRA, TSPAN18, ALDH1B1, SLC20A1, TPM4, VCAM1, TTYH3, PODN, EML4, OAT, HSPA1B, AEBP1, IMPA2, UBE2S, RGS11, CORIN, COL5A2, PENK, RHOU, DSTN, NABP1, BEX4, UBE2C, LSM7, NFIL3, SDHAF2, RO60, FEZ1, BNIP3, ARMCX3, TJAP1, MCEMP1, KCTD3, FCER1G, SPP1, RCN1, SEMA4D, SEC23B, GYG2, C7, MYH3, ZNG1B, PGK1, RAC2, AKIRIN1, CEBPB, PLEKHH2, DMD, NAMPT, SMARCA2, RGS1, SERTAD1, TYMP, GNAQ, CTSC, C1QA, DDX56, PPP3CB, CMTM7, TPM3, WASF2, YPEL5, ELK1, B4GALT3, CTSZ, MAMDC2, STX8, COPZ2, RPL18A, IFIT1, ALDH1A3, SH3D19, CCL23, EEF1B2, GPN2, SHISAL1, NPEPL1, PLAGL1, MAP4, ATP2B4, POPDC2, PSMB3, RPS27L, TMEM14A, CARHSP1, TPST1, RAB40B, MIDN, CDH2, STMN3, TSHZ3, CD53, SRP14, LGALS3BP, MXD4, IMP4, PIM3, CD83, HMGCR, SH3BGRL, TMSB4X, FAT4, YWHAG, CSF3R, ERN1, PPP1R18, RAB9B, TPI1, ANGPT1, NCF2, HAUS7, MFAP4, MXRA7, FBN2, ME2, HLA-DRB4, ATP2A2, ZEB1, PRKAG2, CCN4, MAD2L2, FHL2, MFAP5, H2AX, PTPN6, PRC1, ZNF385D, TNFSF13B, ANKRD36B, UBE4B, EVA1C, NPTX2, DES, HLA-DMB, TCEAL3, RPS7, STOM, NNMT, DCN, RABGGTB, NXT1, CORO7-PAM16, UHMK1, CTDSPL, PDPN, ELF4, S100A9, DSE, ITM2A, PITPNC1, HMOX1, LRRC32, RANBP1, ARID5B, OSBPL8, AQP9, WNT2B, DGLUCY, DIXDC1, PUS7, IPO4, ADH1A, PAK2, MEF2D, HERPUD1, MT1X, SNX1, NID1, NPPB, LBH, NELFCD, HBD, TSPYL1, RGS5, PTPN1, NFKBIA, SLC39A14, SVIL, GPR37, EBI3, FXYD1, EFNA1, IFI30, FAT1, PDE8B, CCT2, PRG2, RPL23A, AMD1, PPCS, GSTM1, ADARB1, ANKRD20A1, ESD, SNCA, SYNJ2BP, CD163, CDKN1A, GSTM2, FAM110D, SLC43A2, TRIB1, PDLIM3, PLIN4, SLC1A3, STRBP, MMD, PCDH7, POTEF, PGD, TXNDC17, DUSP5, TCEAL7, LILRB3, IL32, SLFN11, SLC20A2, HSD17B7, SCO2, DEPP1, FERMT3, ENSA, AKAP13, TCIRG1, ARHGEF6, ABHD5, C14orf132, CASP1, EIF4B, PARVA, APCDD1L, LCP1, HLX, PXYLP1, HOXA10, CCDC6, MTHFD2, SEC61A1, COMMD6, FGD2, CXCL1, CCL8, DNAAF9, PAEP, DUSP6, RPL8, ZSWIM4, GATAD2A, STRN3, RCN3, NT5DC3, MAFB, PROK2, CSRP2, BOLA2, PLAC8, DCAF8, GSDME, TIPE3, GMDS, FKBP4, B4GALT5, FKBP1A, SLC16A3, GTPBP4, C1QBP, CTSB, PDLIM7, SPOCD1, NUDT10, CCL20, CUEDC1, TEX2, DDAH2, IGFBP2, ZNF519, PTGDS, FES, ATF4, HNMT, GMPPA, LPXN, MEIS1, ALOX5AP, RORA, TIMP3, RPL7A, COL15A1, ITGB2, LARGE1, ITGAE, COL8A1, DEFA1B, SMIM11, SETBP1, TNFRSF10B, CHMP5, IL6, CD74, SPAG16, SLC25A23, LRG1, ATL1, TOR1AIP1, CRISPLD2, LYZ, UHRF1, TRIP6, RRP12, MORN5, DAAM1, LAMB1, P4HB, ARFGAP1, TMX2, BAG2, BEX1, ADD1, PDGFC, SHROOM3, RHOG, RORB, HPGD, LCN2, TRNP1, WDR86, DPP6, PIGA, PPP1CB, GSTT1, RNF149, PPP2R2C, MT1E, SNRNP70, PPFIBP1, RCC2, COL4A1, GRWD1, GLB1L2, PDXK, INHBB, SCD, CXCL12, SIK1, VAMP8, APCDD1, MAP1B, ARPC5L, PNKD, PKD2, ABCC3, MAP2K3, CTPS1, ADHFE1, CYBC1, APOE, MIF, CSH2, PAFAH1B3, EIF3B, PTGS2, PLIN3, NOP2, FLNA, LRRFIP2, SAP18, LMOD1, MAP2K1, LAPTM5, NOD1, SIGLEC14, DCAF6, SLC2A5, UCHL1, SEC61B, LAMA2, ZNF704, FBLN5, CIDEC, PPIAL4F, BOP1, FZD5, STON1, SERPINA1, HNRNPK, SERPINA3, ALOX5, HIF1A, MEDAG, ATP6V0B, DCUN1D3, ANGPTL2, TMEM167A, ZMYND11, CYTH1, CCT6A, ANG, IFT38, DYNLRB1, LIMS2, ALDH18A1, LOC100653049, KCNE4, FYCO1, ZCCHC12, HLA-E, TTLL12, GRP, C2CD4B, CCT7, MAOB, GLRX, SLC7A2, DHX15, RASL11B, PRRX1, CHST7, ATF3, ARLN, RPL35, ITGA5, MATR3, SPINT2, DHFR, DEMA1, PLAC9, CFH, AOX1, ANKRD1, HSD17B6, B4GALT1, GOLIM4, SIPA1L2, JUNB
